Gene lists read by software from the paper's tables and supplementary files (Rummagene). Names were converted to human gene symbols, whatever the organism studied; row order is not kept.

Genes (13): CHD7, ZAP70, IL7R, STAT1, IL2RG, ADA, NCOR2, WAS, CTSC, NLRP3, LIG4, IKBKG, RAG1
Column: 13223_2016_130_MOESM1_ESM.docx-0-Genetic_Defect

Genes (10): CD40LG, DOCK8, NDP, CD3G, FAS, STAT3, FOXP3, RFXANK, PGM3, CD40
Column: 13223_2016_130_MOESM1_ESM.docx-0-Genetic_Defect_1

Paper: PMC4878059
